Source: Rummagene, which extracts columns of genes from supplementary tables. Genes are given as human symbols even where the study used another organism, and not in the table's order.

Genes (10): PAG1 VIRMA RSPH4A TMED7-TICAM2 PDIA4 SDAD1 CD226 GOLT1A TOGARAM1 IMPG1
Column: main.nxml-Table_2-TargetScan

Paper: PMC11708318
